Paper: PMC3564263 (part 2 of 5)
Gene lists read by software from the paper's tables and supplementary files (Rummagene). Names were converted to human gene symbols, whatever the organism studied; row order is not kept.

Column: msb201265-s8.xls-Down-regulated_genes-Coenzyme_metabolism
Caption: Supplementary File S7
Genes (18): ACAD9, ACADL, ACADM, ACADS, ACSF2, ATG7, COX10, CPOX, DGAT2, DLAT, ECHDC2, ETFA, MCCC1, MTHFSD, NAE1, PDHX, PPAT, UBA3

Column: msb201265-s8.xls-Down-regulated_genes-Carbohydrate_metabolism
Caption: Supplementary File S7
Genes (87): ABCB7, ABCB8, ABCC1, ABCC5, ACO2, ALG11, ALG13, ALG3, ALG5, AMDHD2, BRAF, COX10, CTBS, DDI2, DLAT, ECHDC2, EDEM2, EIF2B3, ENO2, ERAL1, FOXE1, FOXO3, GAA, GALK1, GANAB, GCNT1, GIT1, GLA, GLG1, GLS2, GSK3B, HADH, HADHA, HEXA, HK1, IDH1, IDH2, IDH3G, IDS, ING5, LMTK2, LYN, MAEA, MAN1B1, MAN2A2, MCCC1, ME1, MECR, MFSD1, MMUT, MRPL49, NACA, NAGK, PCK1, PDHA1, PDHX, PDP2, PELP1, PFKFB2, PFKFB3, PGAM1, PLK4, PMM2, PPAT, PPP4C, PPP6C, PRKAA1, PRKAA2, PRKCSH, PYGL, RASSF8, REEP1, RENBP, SDHA, SDHC, SLC35A1, SLC35A4, SLC37A3, SLC3A2, SLC5A2, SLK, SSH1, ST6GALNAC4, SUCLA2, SUCLG2, VAT1, XYLB

Column: msb201265-s8.xls-Down-regulated_genes-Nitrogen_compound_metabolism
Caption: Supplementary File S7
Genes (12): ACAD9, ACADL, ACADM, ACADS, AKT2, DLC1, ETFA, GSR, KLHDC10, KLHDC2, MTRR, NAPG

Column: msb201265-s8.xls-Down-regulated_genes-Mitochondrion_organization
Caption: Supplementary File S7
Genes (6): IMMP1L, MFN1, PAM16, TIMM9, TOMM20, TOMM40

Column: msb201265-s8.xls-Down-regulated_genes-Neurotransmitter_secretion
Caption: Supplementary File S7
Genes (33): CASK, CHM, DNAJC21, DNAJC24, DOC2A, EHD1, EPS15L1, GDI2, ITSN1, ITSN2, LLGL1, MPP1, MRAS, RAB11B, RAB12, RAB14, RAB18, RAB2A, RAB5B, RAB5C, RAB8A, RABL3, SCFD1, STX3, STX4, STX7, STX8, STXBP2, VAMP3, VPS33A, VPS33B, VPS45, VTI1B

Column: msb201265-s8.xls-Down-regulated_genes-Oxygen_and_reactive_oxygen_species_metabolism
Caption: Supplementary File S7
Genes (11): AIFM1, ATOX1, CLIC1, EEF1G, ETHE1, GLRX3, GSR, GSTO1, MTA3, PRDX1, PRDX6

Column: msb201265-s8.xls-Down-regulated_genes-Peroxisomal_transport
Caption: Supplementary File S7
Genes (6): PEX14, PEX7, RBBP4, TRIP13, WDR73, WDR77

Column: msb201265-s8.xls-Up-regulated_genes-Ion_transport
Caption: Supplementary File S7
Genes (61): ABCC1, ABCC2, AKT1, ATOX1, ATP10B, ATP1B1, ATP1B2, ATP7A, BNC1, CACHD1, CACNA1H, CAPSL, CHRNA9, CHRNE, CHRNG, DDI2, DMAC2L, ELK1, ERG, FTH1, FTHL17, GABRP, GDA, GDAP1, GRID2, ITPR2, KCNC3, KCNJ14, KCTD6, OAT, PKD1L2, PKD2L2, RGN, SHROOM2, SHROOM4, SLC10A6, SLC12A6, SLC16A10, SLC16A13, SLC16A14, SLC16A4, SLC1A5, SLC25A19, SLC25A23, SLC25A28, SLC25A33, SLC25A35, SLC25A38, SLC25A42, SLC26A1, SLC26A2, SLC26A3, SLC2A1, SLC2A3, SLC31A1, SLC39A6, SLC4A7, SLC6A9, SLC9A1, SLCO5A1, SPATA21

Column: msb201265-s8.xls-Up-regulated_genes-Cation_transport
Caption: Supplementary File S7
Genes (51): AKT1, ATOX1, ATP10B, ATP1B1, ATP1B2, ATP7A, BNC1, CACHD1, CACNA1H, CAPSL, CHRNA9, CHRNE, CHRNG, DDI2, DMAC2L, ELK1, ERG, FTH1, FTHL17, GABRP, GDA, GRID2, ITPR2, KCNC3, KCNJ14, KCTD6, OAT, PKD1L2, PKD2L2, RGN, SHROOM2, SHROOM4, SLC10A6, SLC12A6, SLC16A10, SLC16A13, SLC16A14, SLC16A4, SLC1A5, SLC25A19, SLC25A23, SLC25A28, SLC25A33, SLC25A35, SLC25A38, SLC25A42, SLC31A1, SLC4A7, SLC6A9, SLC9A1, SPATA21

Column: msb201265-s8.xls-Up-regulated_genes-Carbohydrate_metabolism
Caption: Supplementary File S7
Genes (72): ABCC1, ABCC2, ABO, ADH7, ALDH9A1, ARSK, B4GALT6, BPGM, BTK, C1QL1, CHIT1, CHRAC1, DBT, DDI2, DUSP10, DUSP16, DUSP26, DUSP7, DUSP9, ECHDC3, EDEM1, EMID1, EPM2A, FOXJ3, FOXK2, FOXM1, GALNT2, GALT, GLB1L, GPT2, GYG1, JAK2, LCK, LDHB, MAN2A2, MAPK8, MAPK9, MAT2B, MDH1, MFSD8, MNS1, NANS, OAT, PELP1, PGK1, PGM2L1, PHKG2, PKM, POLE4, PPP1R3C, PPP3CB, PPP3CC, PTK2, REEP6, RGN, SAT2, SDHD, SGSH, SLC2A1, SLC2A3, SLC35A5, SORBS2, SRPK2, ST6GAL1, ST6GALNAC2, TDRKH, TEC, TGDS, TKTL1, TPI1, TRIM72, TRIM75

Column: msb201265-s8.xls-Up-regulated_genes-Meiosis
Caption: Supplementary File S7
Genes (25): APOM, DBT, HELQ, HORMAD1, KIF1B, KIF20B, KIF24, KIF26A, KIF2C, KIF3C, KIF4A, KIF5C, LIN54, MNS1, NANOS1, PDS5B, PHKG2, POLH, PPP3CB, PPP3CC, PTK2, SCP2, SYCP2, SYCP3, TTBK2

Column: msb201265-s8.xls-Up-regulated_genes-Vesicle-mediated_transport
Caption: Supplementary File S7
Genes (78): ADPRH, AKAP13, AP1S3, ARF4, ARHGEF3, ARL14, ARL3, ARL4A, BSPRY, C1QL1, CD163, CGNL1, CHML, CLIP1, CLP1, CLTA, CYTH1, DBT, DCBLD2, DDHD1, DNAH11, DNAJC18, DNER, DOCK1, DYNLL2, EHD4, EXOC3L2, FN1, JAG1, KIF1B, KIF20B, KIF24, KIF26A, KIF2C, KIF3C, KIF4A, KIF5C, KLC4, KLHDC1, KLHDC2, MYH3, MYO5B, MYOM2, NETO2, NOTCH3, PTGER4, PTPN9, RAB19, RAB22A, RAB30, RAB31, RAB34, RAB4A, RAB8B, RABGEF1, RAP2A, RASL11A, RASL11B, RASSF4, RHOBTB1, RHOBTB2, RIN2, RND1, SCAMP1, SCARF1, STC2, STXBP1, SYT11, TBC1D1, TBC1D12, TRIM61, TRIM72, TRIM75, TTBK2, TXLNG, UMODL1, UNC13C, ZC3H18

Column: msb201265-s8.xls-Up-regulated_genes-Phosphate_metabolism
Caption: Supplementary File S7
Genes (20): CDC14A, CDC25B, CDC25C, CLP1, ERN1, GDA, MAP2K3, MAP3K5, NEK8, PASK, SLC25A19, SLC25A23, SLC25A28, SLC25A33, SLC25A35, SLC25A38, SLC25A42, STC2, STK10, STK25

Column: msb201265-s6.xlsx-Sheet1-2C_down
Caption: Supplementary File S5
Genes (389): ABCC10, ABCF1, ABCF2, ABCF3, ABHD6, ACAT2, ACSL4, ACYP1, ADNP, ADNP2, AFF4, AFG2A, AGPAT5, AMHR2, ANKMY2, ANKRD10, ANKRD35, APAF1, ARGLU1, ARID3A, ARID4B, ARL15, ATE1, ATF7IP2, ATG3, ATP1A1, ATP7A, ATP8B1, ATXN10, B4GALNT2, BCAP31, BCLAF1, BEST2, BICC1, BMPR1A, BNIPL, BRF2, BRIP1, BRPF3, CASP3, CBFA2T2, CBLL1, CCDC66, CCPG1, CCT4, CDC25C, CDK10, CDYL, CEBPZ, CELF1, CEMIP2, CHUK, CIAO1, CLN8, CLPX, CMTM6, CNDP2, CNNM4, CNOT1, COG7, COX17, CPD, CPSF6, CSE1L, CTSA, CTSB, CYP20A1, DCAF13, DCUN1D3, DDX10, DDX21, DDX27, DDX49, DDX52, DEFA3, DGKE, DHX40, DIDO1, DKC1, DLG5, DNAJB12, DPM1, DTWD2, DYNC1LI1, ECE2, ECI1, ECSIT, EIF3C, EIF3D, EIF3E, EIF3H, EIF4E, EIF4H, EIF5B, EIF6, ELL2, ELOA, EMC3, ENPP2, EPM2A, ETF1, ETV5, EXOC8, FAM120A, FAM50A, FAR1, FASTKD4, FBXO33, FGF4, FGFRL1, FLVCR1, FNIP2, FOLR1, FTSJ3, GAK, GAPVD1, GEMIN5, GFPT1, GINS3, GLB1, GLRX3, GMPS, GNG13, GOLGA1, GPATCH4, GPKOW, GPN1, GRIPAP1, GSPT1, GTF3C1, GTF3C2, H3-3A, HACD3, HAT1, HECTD1, HEXB, HIKESHI, HINFP, HIPK1, HIPK3, HNRNPK, IGF2BP1, IGF2R, IL17RD, INPP5B, INPP5E, INTS7, IP6K1, IQUB, ISG20L2, ITGA6, ITGB5, JMJD4, JMY, KANK4, KAT2A, KCNK6, KCTD15, KDM4C, KDM5A, KDM5C, KIF11, KIF22, KLF9, KLHL18, KLHL21, KMT5B, KNL1, LARP1, LARP4, LCLAT1, LILRB3, LRPAP1, M6PR, MAN2A2, MAPK1, MARCHF3, MARK3, MARS2, MBLAC2, MCL1, MCM5, MDN1, MED1, MED14, MED8, MEF2A, METAP1, MEX3A, MGLL, MMP19, MOB1A, MPZL1, MRPL39, MRTO4, MTA2, MTF2, MTMR6, MTRR, MXD3, MYG1, NAA35, NAALAD2, NETO2, NFATC3, NFIX, NOL11, NOL7, NOLC1, NOSIP, NR5A2, NRF1, NUB1, NUFIP1, NUP107, NUP188, OLA1, ORC4, PAFAH1B2, PAICS, PANK3, PAPOLA, PARP1, PCGF5, PCP2, PDC, PDIA3, PDRG1, PDXK, PGM3, PI4K2A, PIGN, PIK3CB, PITPNC1, PIWIL2, PLD6, PLEKHF2, PLPP3, PMPCA, PNLDC1, POLR3H, PPID, PPIH, PPIL1, PPM1A, PPM1G, PPP1R15B, PPP2R1A, PPP4R3B, PPRC1, PRELID1, PRKAG1, PRNP, PRP4K, PRPF4, PRR5, PSAT1, PSMA6, PSMB2, PSMB4, PSMB5, PSMC5, PSMD14, PSMD9, PTDSS2, PTPN1, PURB, QRICH1, RARS1, RBFOX1, RFC2, RFWD3, RIOK2, RNF11, RNF157, RPF1, RPF2, RPL23, RPL24, RPL30, RPL34, RPL37A, RPL41, RPRD1B, RPRD2, RPS21, RPS27, RPUSD3, RREB1, RRP8, RSPRY1, SAE1, SALL4, SAMD8, SARDH, SART1, SBNO1, SCAF4, SDAD1, SEC61A1, SELENOI, SET, SEZ6L2, SGPP1, SHMT1, SIRT1, SLC12A2, SLC19A3, SLC1A1, SLC25A25, SLC25A32, SLC25A36, SLC30A1, SLC34A2, SLC35E3, SLC44A1, SLC44A2, SLC49A4, SLC66A1, SLMAP, SMARCAD1, SNAP47, SNAPIN, SNRNP35, SNUPN, SNX6, SORD, SORT1, SOS1, SPATA2, SPPL3, SRSF10, STAG2, STAM2, SUDS3, SUGP2, TADA1, TAF9, TATDN1, TCFL5, TDP2, TET1, TEX261, TFRC, TGS1, THEM4, THRAP3, TMED5, TMED6, TMEM170A, TMEM186, TMEM39B, TNFRSF12A, TNIP1, TNPO3, TOR1AIP2, TOR1B, TOR2A, TPM3, TRIM26, TRMT6, TRMT61B, UAP1L1, UBE2H, UMPS, URM1, USP22, USP36, UTP20, UTP23, VKORC1L1, VMP1, VPS54, VRK1, WDR12, WDR33, WDR36, WDR77, WDR81, XAB2, YIPF4, YLPM1, YY1, ZBTB11, ZBTB14, ZBTB17, ZBTB41, ZNF292, ZNRD2

Column: msb201265-s6.xlsx-Sheet1-2C_up
Caption: Supplementary File S5
Genes (146): ARMC10, ATP8A1, BCL2L1, BLCAP, BTBD19, CACNA1D, CARHSP1, CBR1, CCDC102A, CCDC47, CCDC69, CCL28, CCNJL, CD164L2, CD200, CDK20, CDK9, CDKAL1, CEBPB, CHD4, CIART, COPS7B, COQ8B, CPA1, CRABP2, CSRP1, CXCL1, CXCR4, CYP11A1, DBX1, DCAF12L1, DDIT3, DDX19A, DHFR, DIRAS2, DPH6, DSP, EHD2, EIF2AK1, ENTPD7, ETV1, FAAH, FABP9, FAM110C, FAM133B, FANK1, FETUB, GBX2, GLRX, GNG3, GNG5, GPRC5B, GRINA, GRN, GYG1, H1-8, HADH, HES5, HES6, HEY1, HOXA3, HSBP1, IER3, IQCF5, IRF1, IRX3, JUN, KCNQ1, KIF24, LDLRAD3, LEMD3, LYPD3, LYSMD3, MAP3K3, MED20, MOCS2, MRPS23, MTHFD2, NAA11, NAT14, NAT8, NCAPG, NCOA4, NEFH, NEFL, NEUROG2, NUDCD2, NUPR1, OSBP2, OST4, PDE6D, PDLIM1, PGS1, PIGU, PITPNM2, PLEKHG1, PLK2, POFUT2, POLD3, PPP1R3D, PRDX2, PRR5L, PRSS8, PSENEN, PYGB, RABIF, RAPGEF1, RASA4, RASSF1, RASSF5, RDH11, RGS2, RND3, RNF114, RNF185, RPL13, RPS6, SDHC, SFI1, SIX1, SLC6A9, SNRPB2, SOX1, SOX2, TAX1BP3, TBC1D14, TENM2, TLE6, TMED10, TMEM161A, TMEM232, TPBG, TRAPPC2L, TRIM72, TROAP, TXN2, TXNRD3, UBE2A, UCHL1, UMODL1, XTBD1, ZAR1, ZFP90, ZMAT2, ZNF219, ZNF260

Column: msb201265-s6.xlsx-Sheet1-MC_down
Caption: Supplementary File S5
Genes (2102): AAAS, AAK1, AASDHPPT, ABCB7, ABCB8, ABCC1, ABCC5, ABCD3, ABCD4, ABCF1, ABCF2, ABCF3, ABHD1, ABHD11, ABHD15, ABI2, ACAA2, ACAD9, ACADL, ACADM, ACADS, ACAT2, ACBD4, ACER2, ACO2, ACOT8, ACOT9, ACP1, ACP2, ACP3, ACP5, ACSF2, ACSL3, ACSS1, ACTB, ACTG1, ACTL6A, ACTN1, ACTN4, ACTR1A, ACTR1B, ACTR2, ACTR8, ACVR2A, ACYP1, ADAM17, ADAT2, ADCK1, ADCY9, ADNP2, ADPRH, AEBP2, AFMID, AFTPH, AGAP1, AGFG1, AGK, AGO2, AGO4, AGPAT2, AGPAT5, AGTRAP, AHCY, AHCYL1, AIFM1, AIMP1, AK4, AKAP8, AKT2, ALG11, ALG13, ALG3, ALG5, ALG8, ALKBH3, ALLC, ALPG, ALS2, AMDHD2, AMN1, AMOT, AMOTL2, ANAPC10, ANAPC11, ANAPC16, ANAPC2, ANAPC5, ANKLE1, ANKLE2, ANKMY2, ANKRD10, ANKRD13A, ANKRD17, ANO6, ANP32A, ANP32E, ANPEP, ANXA2, ANXA7, ANXA9, AP1M2, AP1S1, AP2A2, AP2M1, AP2S1, AP3B1, AP3D1, AP3M1, AP3S2, AP4E1, AP4M1, API5, APLF, APOO, APPBP2, APPL2, AQP3, ARAF, ARF1, ARF3, ARFGAP1, ARFGAP2, ARFRP1, ARHGAP1, ARHGAP12, ARHGAP18, ARHGAP31, ARHGAP32, ARHGAP9, ARHGEF1, ARHGEF16, ARID1A, ARIH1, ARIH2, ARL6IP1, ARL8B, ARMC1, ARMC8, ARPC1B, ARPC4, ARVCF, ASAH1, ASB7, ASCC2, ASH2L, ASXL2, ATAD3A, ATF4, ATG14, ATG16L2, ATG2A, ATG2B, ATG4C, ATG4D, ATG7, ATIC, ATL2, ATM, ATN1, ATOX1, ATP11B, ATP13A3, ATP2B1, ATP5F1C, ATP5F1D, ATP5MC2, ATP5PB, ATP5PD, ATP6V0A1, ATP6V0A4, ATP6V0B, ATP6V0D1, ATP6V0E1, ATP6V1C1, ATP6V1E1, ATP6V1F, ATP6V1G1, ATPAF1, ATRX, ATXN10, ATXN2, ATXN3, AURKAIP1, AVL9, BACH1, BAD, BANF1, BARD1, BAX, BAZ2A, BBIP1, BBX, BCAP29, BCAS2, BCAS3, BCAT1, BCKDHB, BCL10, BCL2L1, BCL2L13, BEND4, BET1, BFAR, BHMT, BHMT2, BIRC3, BIRC6, BLOC1S1, BLOC1S5, BLOC1S6, BMPR1A, BNIP3, BOK, BPNT1, BRAF, BRD4, BRD8, BRI3BP, BRWD1, BRWD3, BSG, BTBD1, BTF3, BTF3L4, BTRC, BUB1B, BUB3, BUD31, BYSL, BZW1, C1GALT1C1, C2CD2L, CAB39L, CAD, CAND1, CAP1, CAPN1, CAPN12, CAPN15, CAPRIN1, CAPZA1, CAPZA2, CAPZB, CARM1, CARS2, CASK, CBR1, CBX1, CBX3, CCDC117, CCDC12, CCDC127, CCDC22, CCDC39, CCDC43, CCDC57, CCDC71, CCDC90B, CCDC93, CCN1, CCN2, CCNA2, CCNB1, CCNC, CCND3, CCNY, CCPG1, CCT2, CCT4, CCT5, CCT7, CD22, CD247, CD2AP, CD320, CD84, CD9, CDC14B, CDC16, CDC23, CDC42, CDC5L, CDC73, CDCA3, CDIPT, CDK1, CDK10, CDK12, CDK2, CDK2AP1, CDK2AP2, CDKL2, CDS1, CDS2, CDT1, CDV3, CDX2, CDYL2, CECR2, CENPA, CENPW, CEPT1, CERS6, CFAP20, CFDP1, CFL1, CHCHD5, CHEK1, CHERP, CHFR, CHIC2, CHKA, CHM, CHMP2B, CHMP4B, CHMP4C, CHMP6, CHMP7, CHPT1, CHUK, CHURC1, CIAO1, CIAO2B, CIAPIN1, CINP, CISD1, CIT, CITED1, CKAP2L, CLASP1, CLASP2, CLCN3, CLCN6, CLDN4, CLIC1, CLINT1, CLK1, CLN8, CLNS1A, CLPTM1L, CLSTN3, CMPK1, CMTM6, CNBP, CNN3, CNNM3, CNNM4, CNOT2, CNOT6, CNOT9, CNTF, COG6, COG7, COMMD1, COMMD10, COMMD9, COPB2, COPG1, COPS2, COPS3, COPS7A, COPZ1, COQ10B, COQ5, COQ9, CORO1B, CORO1C, COX10, COX11, COX16, COX19, COX4I1, COX5B, COX6A1, COX6B1, COX6C, COX7A2L, COX7B2, CPEB2, CPNE8, CPOX, CPPED1, CPSF3, CRB3, CREB1, CREB3, CREBZF, CREG1, CRIP2, CRLS1, CRTAP, CSDE1, CSE1L, CSNK1D, CSNK1E, CSNK1G1, CSNK2A2, CSRP1, CST7, CSTB, CSTF2, CTBP1, CTBS, CTNNAL1, CTNND1, CTR9, CTSB, CTSD, CTSZ, CTU2, CUL2, CUL3, CUL5, CUTA, CUX2, CWC27, CWF19L1, CXADR, CXXC1, CYB561A3, CYB5A, CYB5R1, CYC1, CYCS, CYP20A1, CYP2S1, CYRIB, CYTH2, DAB2, DAD1, DAG1, DAP, DARS1, DBNL, DCAF13, DCAF4, DCAF7, DCDC2B, DCLRE1C, DCTD, DCTN4, DCTN6, DCTPP1, DDAH1, DDB2, DDHD2, DDI2, DDX1, DDX17, DDX23, DDX27, DDX28, DDX49, DDX56, DECR1, DECR2, DEDD, DENND10, DENND5B, DENR, DEPTOR, DERL2, DFFB, DGAT2, DGKZ, DGUOK, DHDDS, DHODH, DHPS, DHRS7B, DHX33, DHX36, DIABLO, DICER1, DIP2B, DIPK1A, DKC1, DLAT, DLC1, DMD, DMGDH, DNAAF5, DNAJA1, DNAJA3, DNAJB6, DNAJC13, DNAJC17, DNAJC19, DNAJC2, DNAJC21, DNAJC24, DNAJC6, DNAJC8, DNM2, DNMT3A, DNMT3B, DNPEP, DOC2A, DOCK5, DOT1L, DPF2, DPF3, DPH5, DPH6, DPM1, DPP3, DPP4, DRAM2, DRG2, DROSHA, DSP, DTWD2, DTYMK, DUS3L, DUSP11, DUSP12, DUSP6, DYNC1LI2, DYNLRB1, DYNLT1, EARS2, EBPL, ECE2, ECHDC2, ECSIT, ECT2, EDC3, EDC4, EDEM2, EED, EEF1B2, EEF1D, EEF1E1, EEF1G, EFNB1, EFR3A, EFTUD2, EGLN1, EHD1, EIF1AX, EIF2AK1, EIF2B3, EIF2B5, EIF2S2, EIF3B, EIF3C, EIF3D, EIF3E, EIF3H, EIF3L, EIF4A1, EIF4B, EIF4E, EIF4E2, EIF4EBP2, EIF4G1, EIF4H, EIF5A, ELAC1, ELAVL1, ELF2, ELOA, ELOC, ELP1, ELP2, ELP3, ELP4, EMC3, ENAH, ENO2, ENPP3, ENTPD3, ENTPD5, EPAS1, EPN2, EPS15L1, ERAL1, ERC1, ERF, ERGIC2, ERH, ERI1, ESRP2, ETAA1, ETF1, ETFA, ETFB, ETFDH, ETHE1, ETNK1, ETV6, EXO1, EXO5, EXOC3, EXOC6, EXOSC2, EXOSC3, EXOSC5, EXOSC7, EXOSC9, EXTL3, EYA3, FAM120A, FAM174A, FAM234A, FAM32A, FAM50A, FAM76B, FANCL, FARSA, FARSB, FAS, FASN, FASTKD2, FASTKD4, FBXL20, FBXL5, FBXO15, FBXO6, FBXW2, FBXW8, FDPS, FDX1, FGD1, FGFR1, FGFR2, FGFR3, FGFR4, FIBP, FIS1, FKBP1A, FKBP2, FKBP8, FKBP9, FLII, FLNB, FLT3LG, FLVCR2, FMR1NB, FOLR1, FOXE1, FOXN2, FOXO3, FOXRED2, FRRS1, FTSJ1, FTSJ3, FUBP3, FYTTD1, FZD3, G3BP1, GAA, GAB1, GABARAPL1, GABARAPL2, GABRP, GAK, GALK1, GANAB, GAPVD1, GAS2L3, GATA6, GATAD2A, GCA, GCLM, GCNT1, GDI2, GEMIN4, GEMIN5, GFM1, GGA2, GIGYF2, GINS1, GIPC1, GIT1, GIT2, GJA1, GJB3, GK5, GLA, GLB1, GLE1, GLG1, GLOD4, GLRX3, GLS2, GMCL1, GMEB1, GMFB, GMPS, GNA11, GNA13, GNAS, GNB1, GNG13, GNL3L, GNPNAT1, GOLGA1, GOLGA7, GOLPH3L, GOLT1B, GORASP1, GORASP2, GOSR1, GOSR2, GOT2, GPATCH1, GPC4, GPD1L, GPD2, GPKOW, GPN1, GPR107, GPR137B, GPRC5A, GRHL2, GRK6, GRN, GRTP1, GSK3B, GSPT1, GSR, GSTA2, GSTO1, GTF2E1, GTF2H4, GTF3C2, GTPBP2, GTSE1, GTSF1, GTSF1L, GUCA1A, GUF1, GUK1, H1-2, H1-4, H2AC25, H2AC8, H2BC21, H3-3A, H3C1, H3C4, HADH, HADHA, HADHB, HAPLN4, HARBI1, HAT1, HAUS1, HAUS2, HAUS5, HAVCR1, HBP1, HCRT, HDAC1, HDAC3, HDDC3, HDGF, HDGFL2, HDHD2, HDLBP, HEATR1, HEATR3, HECTD3, HELLS, HELZ, HEMK1, HERC4, HEXA, HGH1, HIKESHI, HINFP, HINT1, HINT2, HINT3, HIRA, HJURP, HK1, HK2, HLTF, HMG20B, HMGA2, HMGB1, HMGXB4, HNRNPA0, HNRNPA2B1, HNRNPAB, HNRNPC, HNRNPDL, HNRNPF, HNRNPH3, HNRNPK, HNRNPL, HNRNPUL1, HNRNPUL2, HOMER3, HPS4, HSBP1, HSD17B14, HSD17B4, HSPA4, HSPA8, HSPBAP1, HSPE1, HUS1, HUWE1, ICAM4, IDE, IDH1, IDH2, IDH3G, IDS, IFRD2, IGF2BP1, IGF2BP2, IGF2R, IKBKG, IKZF5, IL17RD, ILF3, IMMP1L, ING5, INPP5D, INSIG2, INTS10, INTS5, INTS7, INTS9, IPO5, IQGAP1, IQGAP3, IRAK1, IRF2BP2, IRF3, IRGQ, ISOC1, ISYNA1, ITCH, ITGB1, ITGB1BP1, ITSN1, ITSN2, JADE1, JAKMIP1, JARID2, JDP2, JKAMP, JTB, KANK1, KANK2, KANK4, KAT5, KBTBD2, KCMF1, KCNN4, KCTD10, KDELR2, KDM1A, KDM5C, KDM6B, KDM7A, KDSR, KEAP1, KIDINS220, KIF13B, KIF15, KIF16B, KIF20A, KIF5B, KIFAP3, KLF2, KLF5, KLF9, KLHDC10, KLHDC2, KLHL27, KMT5B, KPNA6, KPNB1, KRR1, KRTCAP2, KRTCAP3, L3MBTL2, LACTB2, LAMP1, LAMTOR2, LAMTOR3, LANCL1, LARP1, LARP4, LARP4B, LARS1, LASP1, LATS1, LATS2, LCP1, LDB1, LDLR, LEPROTL1, LETMD1, LGALS8, LGTN, LIG1, LIG3, LIN28A, LIN7C, LLGL1, LMAN1, LMO3, LMO7, LMTK2, LNPEP, LOXL3, LPAR1, LPCAT3, LPGAT1, LRCH4, LRIG2, LRPAP1, LRPPRC, LRR1, LRRC14, LRRC41, LRRC47, LRRFIP2, LRWD1, LSM12, LSM3, LSM5, LSM7, LTN1, LUC7L, LY6S, LYN, LYPLA1, M6PR, MAEA, MAGI1, MAN1B1, MAN2A2, MANBAL, MAP2K2, MAP2K7, MAP3K7, MAP4K3, MAP4K4, MAP4K5, MAPK1, MAPRE1, MARCHF6, MARCHF7, MATR3, MBD2, MBNL2, MBOAT1, MBTPS1, MCAT, MCCC1, MCM10, MCM3, MCM5, MCM7, MCOLN1, MCRIP2, MCRS1, MCUR1, MDH1, ME1, MECR, MED1, MED12L, MED13, MED17, MED19, MED22, MED24, MED25, MEF2D, MEMO1, MEN1, MESP2, METAP1, METAP2, METTL1, METTL14, MEX3C, MFN1, MFSD1, MIER1, MIOS, MITD1, MKKS, MLLT10, MMADHC, MMUT, MOB1A, MOB1B, MOB4, MORF4L1, MPP1, MPZL2, MRAS, MRE11, MREG, MRPL11, MRPL15, MRPL17, MRPL18, MRPL19, MRPL24, MRPL3, MRPL30, MRPL32, MRPL36, MRPL39, MRPL4, MRPL41, MRPL42, MRPL44, MRPL48, MRPL49, MRPL50, MRPL52, MRPL54, MRPL55, MRPS10, MRPS14, MRPS2, MRPS21, MRPS23, MRPS25, MRPS27, MRPS6, MRPS9, MRS2, MRTFA, MSC, MSH2, MSH6, MSL3, MSMO1, MTA3, MTCH2, MTDH, MTF2, MTG1, MTHFD1, MTHFS, MTHFSD, MTIF3, MTMR6, MTMR9, MTO1, MTRR, MTSS1, MUS81, MYADM, MYBBP1A, MYCBP, MYCBP2, MYEF2, MYH10, MYH9, MYL12B, MYL6, MYO1B, MYO1C, MYO9A, MYSM1, NAA10, NAA15, NAA20, NAA25, NAA35, NAALAD2, NABP2, NACA, NADK, NAE1, NAGK, NAP1L1, NAPG, NARS1, NASP, NAT9, NAXE, NCAPD3, NCBP1, NCK2, NCOA3, NDC1, NDFIP1, NDRG3, NDUFA10, NDUFA3, NDUFA8, NDUFB10, NDUFB4, NDUFB8, NDUFS1, NDUFS3, NDUFS4, NDUFS6, NDUFV3, NECAP1, NEDD1, NEDD4L, NEK1, NEK3, NELFCD, NEMP1, NF2, NFATC2IP, NFYA, NHP2, NIBAN1, NICN1, NID1, NIF3L1, NIPA2, NIPAL1, NKAP, NKRF, NME1, NMT1, NOC2L, NOC3L, NOCT, NOL11, NOL6, NOL9, NOLC1, NOP16, NOP56, NOS1, NPAS2, NPAT, NPLOC4, NPM1, NR2C2, NRAS, NRF1, NSFL1C, NSMCE3, NSUN4, NUB1, NUBP1, NUCKS1, NUDCD1, NUDT16L1, NUDT3, NUDT4, NUFIP2, NUMA1, NUP107, NUP133, NUP155, NUP188, NUP205, NUP210, NUP37, NUP50, NUP58, NUP62, NUP88, NUTF2, NVL, OCLN, OFD1, OGA, OIP5, OSBPL3, OSBPL6, OSBPL8, OSCAR, OSGEPL1, OSTC, OTUB1, OTUD4, OTUD5, OVCA2, OVOL1, OXA1L, OXCT1, OXSR1, P4HTM, PABIR1, PABPC1, PAFAH1B2, PAFAH1B3, PAK4, PALB2, PAM16, PAN3, PAPOLA, PARD3, PARD6B, PARL, PARP1, PARP2, PARVB, PAXBP1, PBRM1, PCBD2, PCBP1, PCCB, PCF11, PCK1, PCMTD1, PCMTD2, PCNP, PCNT, PCNX3, PCP2, PDCD6, PDCL3, PDGFA, PDHA1, PDHX, PDIA4, PDLIM3, PDLIM5, PDP2, PDSS1, PDXK, PEF1, PELI2, PELO, PELP1, PEMT, PERP, PEX1, PEX14, PEX16, PEX19, PEX7, PFAS, PFDN2, PFKFB2, PFKFB3, PFN1, PGAM1, PGAM5, PGGT1B, PGRMC1, PHB1, PHB2, PHIP, PHPT1, PHYKPL, PIAS4, PIEZO1, PIGB, PIGK, PIGN, PIGT, PIGU, PIK3CA, PIM1, PINK1, PINX1, PIP4P1, PIP4P2, PISD, PITPNB, PITPNC1, PKNOX1, PLAA, PLAC9, PLBD1, PLCD1, PLD3, PLEKHF2, PLEKHG2, PLEKHH1, PLEKHM3, PLK4, PLP2, PLPP1, PLXNB2, PMM1, PMM2, PMPCA, PNLIPRP2, PNPLA6, PNPT1, POFUT2, POLD3, POLG, POLR1A, POLR1C, POLR1H, POLR2I, POLR2J, POLR3H, POLR3K, POMGNT1, PON2, POP7, PORCN, POU2F3, POU5F1, PPA2, PPAT, PPFIA1, PPFIBP2, PPIA, PPIB, PPIC, PPIH, PPIL1, PPIL2, PPIL3, PPIP5K1, PPM1A, PPM1K, PPM1L, PPP1CC, PPP1R12A, PPP1R14A, PPP2R1A, PPP2R2A, PPP4C, PPP6C, PPP6R3, PPT2, PRC1, PRDX1, PRDX2, PRDX6, PREB, PREPL, PRIM1, PRKAA1, PRKAA2, PRKACB, PRKAG1, PRKCE, PRKCSH, PRKCZ, PRMT1, PRP4K, PRPF8, PRPSAP2, PRR14, PRRC2A, PRRC2B, PRRC2C, PSAP, PSEN1, PSENEN, PSMA4, PSMA5, PSMA7, PSMB10, PSMB2, PSMB3, PSMB4, PSMB5, PSMC2, PSMC4, PSMC5, PSMC6, PSMD10, PSMD11, PSMD13, PSMD2, PSMD4, PSMD8, PSMG2, PSRC1, PTAR1, PTBP1, PTBP3, PTDSS1, PTDSS2, PTEN, PTGES3, PTGIS, PTP4A1, PTP4A2, PTPA, PTPN13, PTPN2, PTPN22, PTPN23, PTPN9, PTPRJ, PUM1, PUM2, PWWP2A, PYCR2, PYGL, PYM1, QDPR, QPCTL, QRICH1, QSOX2, QTRT1, QTRT2, R3HDM2, RAB11B, RAB11FIP1, RAB11FIP5, RAB12, RAB14, RAB18, RAB29, RAB2A, RAB3IP, RAB5B, RAB5C, RAB8A, RABEP1, RABGAP1, RABGGTB, RABIF, RABL3, RAC1, RACGAP1, RACK1, RAD18, RAD23A, RAD23B, RAD51, RAD54B, RAE1, RAMP2, RAN, RANBP2, RANGAP1, RANGRF, RAP1A, RARG, RARS2, RASAL2, RASGRP2, RASSF8, RB1CC1, RBBP4, RBBP9, RBM14, RBM26, RBM39, RBM45, RBM47, RBM5, RBM7, RBM8A, RBMS1, RBMS2, RBPJ, RBPMS, RCC2, RECQL, REEP1, RENBP, RETREG2, REXO2, RFC2, RFC3, RFC4, RFC5, RFK, RFTN2, RFX1, RHBDD1, RICTOR, RIMKLB, RIMS3, RING1, RIOK3, RIOX2, RLF, RNASEH2A, RNASEH2B, RND2, RNF111, RNF123, RNF13, RNF130, RNF138, RNF167, RNF181, RNF213, RNF216, RNF220, RNF4, RNF41, RNF5, RNF7, RNMT, RNPC3, ROCK2, RPA1, RPAIN, RPGR, RPL10, RPL10A, RPL12, RPL13, RPL13A, RPL14, RPL15, RPL18, RPL27A, RPL29, RPL3, RPL31, RPL32, RPL34, RPL35A, RPL36, RPL36A, RPL37, RPL37A, RPL39, RPL7, RPL7A, RPL7L1, RPL8, RPL9, RPLP1, RPP21, RPRD1B, RPS10, RPS12, RPS15, RPS17, RPS18, RPS2, RPS20, RPS24, RPS26, RPS3, RPS3A, RPS6, RPS6KA2, RPS6KB1, RPS6KB2, RPS7, RPS9, RRAGD, RREB1, RRM1, RRM2, RSF1, RSRC2, RTEL1, RTN3, RTN4, RUFY3, RUSC1, RUVBL2, RWDD4, RXRA, RXRB, S100A11, S100PBP, S1PR2, SAFB2, SAG, SALL4, SAMD1, SAMD4B, SAP18, SARDH, SARNP, SATB1, SATB2, SBNO1, SC5D, SCAMP2, SCAMP4, SCAMP5, SCAP, SCARB2, SCFD1, SCP2, SCRN3, SCYL3, SDHA, SDHC, SEC13, SEC24B, SEC24C, SEH1L, SEL1L, SELENOF, SELENOI, SELENOW, SEMA4B, SENP2, SENP3, SEPHS1, SEPTIN7, SEPTIN8, SERBP1, SERF2, SERINC1, SET, SETD2, SETD4, SETD5, SETD6, SF1, SF3A3, SF3B1, SF3B2, SF3B3, SF3B5, SFMBT2, SFPQ, SFRP1, SFSWAP, SGF29, SGIP1, SGK1, SGPP1, SGSM1, SH2B3, SH3BP5L, SH3GLB1, SHMT2, SHPRH, SIDT2, SIKE1, SIRAL1, SIRT1, SIRT6, SKIC8, SLC11A2, SLC12A2, SLC12A7, SLC1A1, SLC25A10, SLC25A11, SLC25A16, SLC25A20, SLC25A3, SLC25A36, SLC25A4, SLC25A46, SLC25A5, SLC25A53, SLC28A3, SLC30A1, SLC30A6, SLC35A1, SLC35A2, SLC35A4, SLC35E1, SLC35F2, SLC35G1, SLC37A3, SLC39A2, SLC3A2, SLC43A3, SLC44A1, SLC44A2, SLC46A1, SLC4A11, SLC5A11, SLC5A2, SLC6A6, SLC6A8, SLC7A2, SLC7A6, SLC7A6OS, SLC8B1, SLC9B1, SLK, SLTM, SMAD2, SMAD4, SMAP1, SMARCA4, SMARCAD1, SMARCC1, SMARCC2, SMARCD1, SMC6, SMG1, SMG6, SMG7, SMN1, SMPDL3A, SMS, SNAP23, SNF8, SNRNP48, SNRNP70, SNRPB, SNRPF, SNRPG, SNRPN, SNURF, SNX18, SNX2, SNX22, SNX27, SNX3, SNX30, SNX5, SNX6, SON, SORD, SOS1, SOX21, SP1, SP2, SPAG5, SPAG7, SPC24, SPCS3, SPG11, SPINT2, SPNS1, SPPL3, SPRED1, SPSB4, SRCAP, SRFBP1, SRP72, SRPRA, SRPRB, SRRM1, SRRT, SRSF1, SRSF10, SRSF11, SRSF2, SRSF5, SRSF6, SRSF7, SRSF9, SS18, SSB, SSBP3, SSH1, SSR1, SSR3, SSR4, ST13, ST6GALNAC4, STAG1, STAG2, STAM2, STARD10, STARD4, STEAP3, STK16, STK24, STK38, STK4, STRN3, STRN4, STX3, STX4, STX7, STX8, STXBP2, SUCLA2, SUCLG2, SUDS3, SUGT1, SULT1A1, SUMO2, SUN1, SUPT20H, SURF6, SYCN, SYNC, SYNCRIP, SYNGR2, TADA1, TAF10, TAF12, TAF1B, TAF1C, TAF1D, TAGLN2, TAOK1, TAPBP, TARDBP, TARS1, TATDN1, TAX1BP3, TBC1D10B, TBC1D14, TBC1D31, TBC1D9, TBL1XR1, TBL3, TBX20, TBX3, TCEAL8, TCF19, TCF25, TCF3, TCF7L2, TDRD3, TEAD1, TEAD4, TECR, TERF1, TEX10, TEX261, TEX264, TEX9, TFRC, THADA, THEM4, THOC2, THOC3, THOC6, THRA, THRAP3, THTPA, THYN1, TIAL1, TIMCC, TIMM13, TIMM9, TINF2, TK1, TLCD1, TLCD3B, TLCD4, TLE3, TLE4, TLK1, TLN1, TLNRD1, TM2D2, TM9SF3, TM9SF4, TMBIM1, TMCO1, TMED1, TMED10, TMED2, TMED7, TMEM106B, TMEM147, TMEM164, TMEM167A, TMEM168, TMEM170A, TMEM186, TMEM191C, TMEM192, TMEM201, TMEM229B, TMEM231, TMEM33, TMEM37, TMEM38B, TMEM39A, TMEM41B, TMEM64, TMEM97, TMEM9B, TMF1, TMPO, TMSB10, TMX3, TMX4, TNFRSF17, TNKS, TNKS2, TNPO1, TNPO2, TNPO3, TNRC18, TNRC6A, TNS3, TOLLIP, TOM1L2, TOMM20, TOMM40, TOMM6, TOMM70, TOP1, TOP3A, TOR1AIP2, TOR2A, TP53, TPD52, TPD52L2, TPM1, TPM3, TPM4, TPP2, TRA2A, TRAK2, TRAPPC12, TRAPPC3, TRAPPC4, TRAPPC9, TRIAP1, TRIB1, TRIM24, TRIM28, TRIM39, TRIM8, TRIP12, TRIP13, TRMT1, TRMT10A, TRMT11, TRMT6, TRMT61B, TRUB1, TSC2, TSPAN14, TSPAN3, TSR2, TTC13, TTC14, TTC3, TTC39B, TTLL1, TTYH2, TUBA1B, TUBGCP2, TUBGCP3, TUFM, TUT1, TUT7, TXN, TXNDC15, TXNDC17, TYMS, U2AF1L4, UBA3, UBALD2, UBAP2L, UBE2C, UBE2D1, UBE2D3, UBE2E1, UBE2E3, UBE2F, UBE2H, UBE2L3, UBE2Q2, UBE2R2, UBE2U, UBE2V1, UBE2V2, UBE3C, UBE4A, UBFD1, UBN2, UBQLN1, UBR2, UBR3, UBR4, UBR5, UBXN2A, UBXN6, UBXN7, UCK2, UEVLD, UFD1, UFM1, UFSP2, UGCG, ULK1, ULK4, UNC50, UNKL, UPK3B, UQCC1, UQCR11, UQCRB, UQCRC1, UQCRC2, UQCRQ, URM1, USE1, USP1, USP10, USP14, USP22, USP30, USP4, USP48, USP54, USP6NL, USP7, UTP11, VAMP3, VAPA, VASP, VAT1, VAV1, VDAC1, VDAC3, VMP1, VNN1, VPS11, VPS16, VPS25, VPS33A, VPS33B, VPS41, VPS45, VPS4B, VPS53, VPS54, VPS72, VPS8, VRK1, VRK2, VTI1B, WAC, WARS2, WASHC3, WBP11, WDFY1, WDFY2, WDR11, WDR12, WDR13, WDR18, WDR36, WDR37, WDR43, WDR48, WDR5, WDR62, WDR7, WDR73, WDR77, WDR91, WFS1, WIPF1, WIPI1, WIPI2, WNK1, WTAP, WWP2, WWTR1, XAB2, XPA, XPO1, XPO6, XPO7, XPOT, XPR1, XRCC1, XYLB, YBX3, YEATS2, YEATS4, YIF1B, YIPF3, YIPF4, YKT6, YPEL2, YTHDF2, YWHAB, YWHAE, YWHAG, YWHAZ, YY1, ZAN, ZBED4, ZBTB26, ZBTB40, ZBTB43, ZBTB44, ZC3H12A, ZCCHC3, ZDHHC2, ZDHHC20, ZDHHC24, ZDHHC3, ZDHHC6, ZFAND1, ZFAND3, ZFP91, ZFPL1, ZMIZ1, ZMYM2, ZMYM4, ZNF106, ZNF148, ZNF260, ZNF292, ZNF414, ZNF568, ZNHIT1, ZNRF3, ZSCAN18, ZUP1, ZWINT, ZXDC, ZYG11B, ZYX
